Paper: PMC5799303 (part 4 of 6)
Source: Rummagene, which extracts columns of genes from supplementary tables. Genes are given as human symbols even where the study used another organism, and not in the table's order.

Column: 41598_2018_19627_MOESM3_ESM.xlsx-S5_3R4F_AT_pFDR_05_FC_2-Unnamed_1
Caption: Supplementary Tables S1 to S12 and S14 to S20
Genes (723): IER3, TACR1, POSTN, ANOS1, ABCC6, ARHGAP6, SEMA3B, APOBEC3A, PRRT1B, DCDC2B, PLA2G7, RAC2, LMOD1, CILP, PCDH9, G0S2, ABCC9, CACNG4, SHE, SLCO1A2, IL19, SCARA3, TMEM156, ANKH, EEF1A2, PSAPL1, RUNDC3A, PDGFD, IGFL3, MYO3A, PODNL1, GUCY1A2, DIRAS2, HMGCS2, MCF2L2, STK32A, BDNF, ASB9, PCDH18, TIMP1, CDC20B, CXCL14, ANGPT1, PAK5, MRGPRX3, BEST4, DAAM2, EPHA7, BPIFA2, KCNJ5, COL3A1, COL5A2, IDO1, SPRR1B, IGF1, MYRIP, CLSTN2, RORC, PDE1A, PROS1, SMAD9, PHLDA2, BEST1, AOX1, GAS1, MTUS2, SCG3, CYYR1, SDC2, REN, DCHS2, STRIP2, PTN, MUC5AC, ERCC6L, ODC1, PLEKHG4B, HPGD, HCAR2, PLCXD2, GJA1, HTR3A, PADI1, NPSR1, HSD17B13, CCL20, KRT40, PDE11A, CYP4F22, DGKG, PRDM1, SOX15, SLC13A2, CYP2W1, AXIN2, PRKN, ASPM, APELA, C5orf46, SSC4D, CELF2, HEYL, NEGR1, NCCRP1, PLEKHN1, FERMT1, FMO5, SPP1, APOE, CHP2, ELFN1, GPR132, EPPIN, FTL, TROAP, CHAD, VEGFD, UMODL1, CDH6, NOX4, CYP2A13, MGAT4D, XDH, VEPH1, NR2E3, TMPRSS11B, IL1B, ADGRF1, RPTN, SCGB3A1, LYPD1, PIK3R1, SEMA6D, NHSL2, FBLN1, UAP1L1, IL1RN, LOX, TRPC6, UPP1, PSG5, COL1A2, RTN4RL1, GLI1, MYRF, PHYHIP, RASL11B, HMSD, CDKN1A, BCL2L15, MXRA5, IL36RN, AMTN, KIT, TMEM37, GJA4, CAPN14, PTPRQ, SOSTDC1, MKI67, PTGFR, RND1, CEACAM6, RAD54L, GXYLT2, PDZRN4, PPM1L, ELAPOR1, KCNF1, RDH10, PENK, KRT23, FGF2, TNFRSF11B, C13orf46, TSPAN7, EPB41L3, KCNAB2, MPPED2, ERMN, SPRR1A, FRAS1, MYO7A, POU3F1, HJURP, TENM3, SEMA5B, PADI2, IL6, IL17C, LSAMP, HS3ST4, ALKAL1, MYCN, PRKAR2B, TENT5C, TRHDE, SLC47A2, NLRP12, AKAP12, FLT1, SHISA9, KCNH1, ARTN, ST8SIA6, PLAU, SLC26A9, NID1, HR, LY6K, RET, CCL2, ANKRD36C, PTPRD, ANPEP, ELN, SEMA6A, GAL, FTH1, PAMR1, MAL, SLC16A4, SPINK7, MYCBPAP, HMCN1, CAPN6, OLFML3, SLC6A14, ADGRL3, VASH2, ATP12A, C1QTNF3, CEACAM1, EDIL3, SPTBN5, SCEL, LAMB3, PLCD3, TRIB3, PDZD4, RARRES1, ASNS, THBS1, P2RX7, AMPH, SPRED3, PTX3, RAB9B, CDC25B, ABCG2, SLC5A9, ABCA12, SELENOP, PBK, GOLGA8G, SACK1A, TMT1A, ANLN, SEMA3D, SYTL5, ADAM19, SGCD, CLCF1, AREG, INPP5J, TNC, TMPRSS11E, SH3GL3, SEC14L3, CLDN10, SCNN1G, DKK1, PRSS3, F2RL2, DACT1, TMCC2, CD36, PORCN, ACSBG1, SH3RF3, UCHL1, OASL, ITGA4, PANX2, LY9, CEACAM8, UGT2A1, AGMAT, NCBP2L, LRRC66, S100A7A, WDR86, ENOX1, UNC80, KLRG2, ALOXE3, NAV3, C5AR2, FAM20A, KLF2, FAT3, SCGB1A1, GPC3, RASSF2, SLC19A1, ICOS, ADCY2, KLK13, PCDHB1, SHISA8, SLIT3, RIPOR3, CPVL, TRO, HEATR9, GGT1, CCDC192, AJAP1, CSF3, KCNJ16, DUSP5, MACROD2, MILR1, PLK4, PPARGC1A, GPR155, DRD1, S1PR5, MYO3B, NOTUM, HS3ST6, FGF1, BTNL9, GDF15, SLC10A1, TREH, MPP2, NCF4, CDH8, NEK2, CCDC3, FMO1, EMP1, APOBEC3H, CBARP, INSYN1, HMGA1, MROH6, POU2AF1, FOXI2, ABLIM3, FABP12, MOGAT2, LMCD1, PLA2G4E, CXCL8, MMP10, ZNF185, DPP10, G6PD, CCL22, CEACAM5, IL33R, CROCC2, SCN2B, DYNLT4, ABCC3, NGB, RBMS3, EVI2B, SLC8A1, LGR6, MYL7, RBM20, CYP26A1, VSNL1, MAPK4, MAN1C1, ECM1, MMP19, CDC20, GPER1, WNT16, PLAUR, MEF2C, S100A12, PDP1, NLGN4X, MMRN2, GALNT8, COX6B2, SDCBP2, NCKAP5, STC2, SLAMF7, WNT3A, CAVIN2, DAPL1, DACH1, ATP6V1B1, VIM, WDR64, PHLDA1, COXFA4L3, KYNU, CNTN1, COL4A2, CPNE7, ECRG4, KIF14, EGR2, MYEOV, SLC38A4, TNFSF14, PTPRH, MYOCD, SPDEF, CSPG4, SLC3A2, COL8A1, COL22A1, CDC25C, ATOH8, PPP2R2C, CYP1B1, PPP2R2B, ROBO2, HSPA6, GEM, ZNF488, DMBT1, CNTD1, GPNMB, BOC, IGFBPL1, RASSF4, KLK10, STXBP6, IGFL2, KLK6, SPARC, BBOX1, KCNMA1, TCN2, ADH4, NECAB1, HCAR1, SH2D5, CYP4F11, PWWP3B, NOS2, CROCC, TOP2A, IGFBP6, ANKRD22, SPATA12, KCNK15, CAPN9, GPC6, ADAMTS12, FILIP1L, TUBB3, CNN1, SLC7A5, DEPTOR, ALOX15, PCP4L1, MFSD2B, KIF18B, SEMA7A, SLC34A3, ALPL, LINGO4, GRM5, SCUBE3, WFDC6, SLC6A2, PLAT, GHR, B3GNT8, PAPPA, SRXN1, DNAH17, CXCR4, ANKRD1, CD69, GPR37L1, CYP2F1, TMEM238L, FOXA3, SLC7A11, HIF3A, DCLK1, GPR83, TUBA4A, MAFF, KLHDC8A, TMC3, CENPF, OLFML2B, FEZ1, KIF26B, RNF224, HSD11B1, ITGB7, COLEC10, DACT2, CLCA2, MYOT, PITPNM2, TGM2, ENPEP, SMIM35, SLC9A2, ANGPTL5, FN1, RHCG, SCN1B, PLPPR3, PEG10, OR7A5, KRT78, SLC7A8, DLGAP5, CAMK4, S100A8, EGFL6, FAM111B, ETV4, QPRT, FBLN2, TIPARP, OGFRL1, SHISA6, S100P, KREMEN2, STAC2, HSPB3, OR7C1, PALM3, EFHD1, PCK2, HBEGF, SLC1A3, HRH1, SLC24A3, SERPINA5, IGFBP5, DOK6, MMP12, CYP1A1, NMB, IL1A, TMPRSS11F, E2F2, NUAK1, CEACAM7, GPR146, UNC13D, TLL2, GPAT3, GNMT, ALPK2, CNNM1, DUSP4, ITGA11, TMEM26, SIAH3, DEPDC1, CUX2, ANGPTL4, HS3ST2, SLC9A4, LRRC26, ALDH1A3, PTGS2, PLPPR1, SELP, ZBTB16, HEG1, TNFRSF10A, TMC1, HKDC1, RYR3, LGR5, CEACAM3, SPRR3, NEFL, GALR2, ITPRIPL1, DUOXA2, MFAP4, OLFM4, GALNT5, CDH11, ULBP1, CHRM3, STC1, SULT1E1, RNASE7, APBA1, FOXI3, CECR2, SLC16A14, SERPINE1, PSAT1, ADAMTS1, BRINP1, OTOP2, C14orf132, CNTNAP2, IL24, RNASE1, INHBB, PLXDC2, GDF7, LY6H, COL5A1, RUNX3, NPNT, SLC23A1, KIRREL3, PAPLN, ZNF385D, SDK2, DMD, LIF, TF, NLRP10, NTRK2, S100A7, CRTAC1, SPOCK3, CXCL10, SLC47A1, DIO1, FLNC, VSIG10L, ADAM22, CD86, BTNL8, POLQ, TFF1, MMP7, KCNA2, CLDN11, PRICKLE1, SAXO1, CXCL13, APBA2, DLX4, CREG2, CA2, NCAM1, MMP1, CCDC200, SPINK8, SLC16A12, TGM7, PCDH19, DPP4, PGF, EREG, FIBIN, KLF4, GSTA2, GRIP2, CCDC178, SFRP1, RNF150, SLC16A11, OMD, ACSS1, CYSRT1, CALHM5, EPGN, ABI3BP, FYB2, KRT75, PDE4C, MYLK, CYP2A7, DEGS2, HOPX, COL4A1, GRB14, PLK3, BIRC5, CRCT1, SLC5A5, SRPK3, LBH, SMOC2, GJA5, FAM107A, COL6A6, PRKCB, SPINK1, COL2A1, SRL, PKIB, APOB, RGS7BP, MMP13, ADM2, IL36A, SOX5, AZU1, DNAH5, SCN4B, CCRL2, IRX5, SESN3, OVCH2, ZBED2, RHOF, ATP13A5, BCL2A1, CLDN14, BUB1, FOSL1, GPX3, GSTA1

Column: 41598_2018_19627_MOESM3_ESM.xlsx-S5_3R4F_AT_pFDR_05_FC_2-Unnamed_2
Caption: Supplementary Tables S1 to S12 and S14 to S20
Genes (718): PADI1, ECRG4, DLGAP5, AMTN, NCF4, CNTD1, FYB2, CRCT1, CHP2, STC2, PTPRQ, MYEOV, FRAS1, GPNMB, MYOCD, KCNF1, CYP26A1, SLIT3, DEGS2, IL1A, QPRT, IGFL3, MRGPRX3, PPP2R2C, IDO1, SEMA3D, KIF26B, SEMA6A, TUBA4A, TENT5C, ENOX1, ASPM, ABCG2, CYP2W1, PANX2, KIRREL3, RASSF2, MYO3A, GPER1, DEPDC1, KRT23, SDK2, IRX5, RET, KLRG2, ADGRF1, CYP4F22, MYRF, NLGN4X, PDZD4, PAPPA, SOX5, CDH6, ASNS, ZNF385D, MYRIP, ELN, ANGPTL4, ROBO2, KLF2, COL5A1, GRM5, DMBT1, SPARC, ASB9, RASSF4, SPRR1A, NECAB1, NMB, OLFML2B, ELAPOR1, MAPK4, HMSD, SAXO1, WNT16, CRTAC1, FTH1, CD36, FLNC, LGR6, KCNMA1, CENPF, FAM20A, TFF1, MAN1C1, PODNL1, LMOD1, PDZRN4, PENK, WDR86, TNFRSF11B, KRT78, FOSL1, GJA5, CLDN14, KCNA2, MMRN2, BCL2A1, ADH4, EGFL6, NEFL, SLC6A14, SLC47A2, ABCC6, SCGB3A1, DNAH17, C5orf46, DOK6, GSTA1, GPR37L1, KCNAB2, RHCG, ANGPTL5, CDC25B, STK32A, NCCRP1, KIT, SCN1B, COL5A2, FGF2, ATP12A, PCDH18, UPP1, NUAK1, RAC2, SLC16A11, SCEL, ABCA12, ZNF185, NEGR1, COL8A1, HS3ST2, DACH1, CXCL8, GPR132, STXBP6, PORCN, PLK3, LGR5, CYP2F1, CXCL13, LIF, CCRL2, IGFL2, TF, PIK3R1, WFDC6, APELA, TRO, DPP10, GJA1, SRXN1, GDF15, ANKH, IL6, ALOX15, PLEKHG4B, ETV4, PRKN, ENPEP, TIPARP, MMP19, DLX4, NLRP10, SHISA8, SPATA12, RNF224, FMO5, CUX2, CCDC192, FOXI3, ARHGAP6, KCNJ5, ANKRD22, MOGAT2, SEMA5B, HCAR2, KLF4, PLEKHN1, SULT1E1, KRT75, CYSRT1, KIF18B, LAMB3, DAPL1, GEM, PRKCB, DYNLT4, SHE, ADAMTS1, PLA2G7, SCGB1A1, NHSL2, AJAP1, MMP12, SLCO1A2, FLT1, TRHDE, ZBTB16, COL1A2, OTOP2, SPRED3, CREG2, HKDC1, PRICKLE1, OVCH2, GPR83, SLAMF7, PCDH9, FGF1, PBK, MACROD2, KCNK15, ALPL, PRSS3, CLDN10, HSPA6, NCAM1, EREG, CEACAM7, ZNF488, CYP1A1, SPP1, COL4A2, ALOXE3, PCK2, DAAM2, KCNA6, PLAT, EPHA7, RAD54L, HIF3A, PRKAR2B, P2RX7, DKK1, ITPRIPL1, NCKAP5, FMO1, SRPK3, BEST1, PDGFD, PSAT1, PSAPL1, ALKAL1, APOBEC3H, TGM2, OR7A5, NPSR1, APBA1, SLC7A11, EPPIN, TNC, WNT3A, NLRP12, LBH, NTRK2, TMPRSS11E, INHBB, MMP7, G6PD, PLCXD2, CACNG4, GOLGA8G, ANKRD1, XDH, BUB1, MYOT, STRIP2, CNTN1, TACR1, ADM2, IL36A, PAMR1, RTN4RL1, HEG1, SCARA3, SLC8A1, SMOC2, HS3ST6, RDH10, CEACAM3, CALHM5, ERCC6L, DNAH5, DACT1, OLFM4, VSIG10L, COL6A6, MYO7A, LOX, SEC14L3, CBARP, ANPEP, SLC9A2, B3GNT8, COL3A1, TGM7, ALPK2, GDF7, AMPH, DPP4, SCG3, CAMK4, VIM, ANOS1, EDIL3, AXIN2, IL24, HCAR1, DUOXA2, FAT3, TSPAN7, TENM3, MXRA5, ELFN1, POU2AF1, GALR2, ODC1, PTGFR, MYCBPAP, ECM1, CDKN1A, EPGN, KLK10, CCL22, SACK1A, SCUBE3, BOC, G0S2, AZU1, CYP4F11, SHISA6, TMEM156, COX6B2, HBEGF, HSD11B1, SPDEF, UGT2A1, CYP1B1, TNFRSF10A, SLC47A1, APOBEC3A, FILIP1L, PTX3, KLK13, ADGRL3, SPINK8, SOX15, SPRR1B, IER3, SFRP1, GRIP2, BTNL8, GLI1, VEGFD, PDP1, ANGPT1, ITGA11, BBOX1, MFAP4, CDC20B, GPR155, C14orf132, ICOS, BCL2L15, ADAMTS12, SPTBN5, CLDN11, NEK2, SPINK1, TREH, TLL2, TRPC6, MPPED2, EGR2, DUSP4, TOP2A, CNNM1, OR7C1, GALNT5, RARRES1, MKI67, PTN, SLC19A1, RNF150, RND1, GSTA2, IL1RN, IGFBP5, IL36RN, KIF14, CCL20, PCDHB1, PHLDA2, THBS1, PAPLN, ABCC3, GHR, SELP, WDR64, SLC7A5, TIMP1, RAB9B, FOXA3, ANLN, POSTN, HMGCS2, IGFBPL1, PLA2G4E, AOX1, PLAU, LY6H, COL4A1, LRRC66, RNASE7, IL17C, DIO1, SRL, SLC5A9, CXCL14, CROCC, SLC7A8, HEATR9, BEST4, RHOF, KLK6, SEMA3B, IL19, SMIM35, NKAIN3, COLEC10, CEACAM5, SHISA9, CAVIN2, HSPB3, FABP12, GRB14, CEACAM1, PTPRD, GAL, LY9, CELF2, PLPPR3, ITGB7, LYPD1, NID1, VASH2, ADAM22, REN, CHAD, RIPOR3, PPM1L, SERPINA5, ALDH1A3, CPNE7, RORC, CPVL, FAM107A, EEF1A2, SLC34A3, MYCN, NGB, GAS1, SLC16A4, MMP10, APBA2, CSF3, TMC1, SLC6A2, CDH8, SLC3A2, VEPH1, SH2D5, CEACAM8, APOB, SPRR3, AKAP12, LY6K, H3C2, ADCY2, SLC38A4, RYR3, HJURP, AGMAT, FIBIN, OMD, MEF2C, PALM3, MAFF, SERPINE1, RUNDC3A, INPP5J, MGAT4D, CXCL10, FBLN1, RPTN, NOS2, ABLIM3, PHYHIP, DCLK1, HOPX, CILP, SGCD, MPP2, PDE11A, PCDH19, PCP4L1, FTL, PADI2, PHLDA1, UNC80, OLFML3, DGKG, UNC13D, SH3RF3, ITGA4, NPNT, UAP1L1, HSD17B13, KREMEN2, SLC13A2, HPGD, CLSTN2, S100P, HS3ST4, LMCD1, MILR1, VSNL1, GPC3, STAC2, SLC16A12, MFSD2B, PTPRH, SDC2, GPAT3, KLHDC8A, SLC26A9, FEZ1, KCNJ16, SLC9A4, ABI3BP, ULBP1, FOXI2, E2F2, GPR146, COXFA4L3, PKIB, ST8SIA6, ACSS1, HRH1, BTNL9, ARTN, SDCBP2, BRINP1, ACSBG1, PRDM1, IL1B, SOSTDC1, CAPN6, PLCD3, EVI2B, CYP2A13, SSC4D, MCF2L2, IGFBP6, PAK5, UMODL1, SEMA7A, MYLK, FN1, ABCC9, UCHL1, S100A8, PLK4, ATP6V1B1, CA2, DCDC2B, SPOCK3, SH3GL3, PDE1A, SLC10A1, EFHD1, EPB41L3, S100A12, AREG, GPC6, ADAM19, PGF, RGS7BP, S100A7A, F2RL2, SMAD9, RUNX3, SIAH3, DMD, TMEM37, DIRAS2, CNN1, RBMS3, CAPN14, NR2E3, S1PR5, TMPRSS11B, ATP13A5, MMP1, COL2A1, SLC24A3, GGT1, DACT2, STC1, IL33R, CD69, APOE, LRRC26, MYL7, BDNF, CCL2, C1QTNF3, PEG10, CHRM3, CECR2, HTR3A, C5AR2, CDH11, HMCN1, SLC16A14, HMGA1, SESN3, SLC5A5, GXYLT2, TMC3, TRIB3, CYP2A7, POU3F1, CNTNAP2, PLXDC2, PROS1, CLCF1, MTUS2, LINGO4, KCNH1, DEPTOR, TMCC2, MUC5AC, BPIFA2, TNFSF14, PSG5, MYO3B, TROAP, KRT40, KYNU, CYYR1, LSAMP, SYTL5, ZBED2, ATOH8, CSPG4, CCDC178, SEMA6D, PLAUR, DUSP5, SCN4B, CLCA2, SCNN1G, EMP1, NOTUM, TMT1A, GUCY1A2, BIRC5, FAM111B, POLQ, SPINK7, PLPPR1, PDE4C, RNASE1, HR, HEYL, TMPRSS11F, PPARGC1A, FERMT1, PPP2R2B, MMP13, CEACAM6, ERMN, GJA4, SLC23A1, NOX4, GPX3, CDC20, PTGS2, CCDC3, TCN2, SLC1A3, RBM20, IGF1, PITPNM2, OGFRL1, TMEM26, CDC25C, FBLN2, PWWP3B, COL22A1, TUBB3, SELENOP, CAPN9, DCHS2, SCN2B, GNMT, DRD1, INSYN1, CXCR4, CD86, OASL, RASL11B, MROH6, NAV3, MAL, S100A7

Column: 41598_2018_19627_MOESM3_ESM.xlsx-S6_THS_24hrs_pFDR_05_FC_1_5-Unnamed_1; 41598_2018_19627_MOESM3_ESM.xlsx-S6_THS_24hrs_pFDR_05_FC_1_5-Unnamed_2
Caption: Supplementary Tables S1 to S12 and S14 to S20
Genes (42): ESCO2, ABCC3, IQGAP3, HJURP, HGD, PPP1R3C, KIFC1, FGFBP1, CYP26A1, ZBED2, NCAPG, MEX3A, GPX2, FTL, BIRC5, ALDH3A1, OASL, AREG, PLA2G3, SCD, FOSL1, COL3A1, UCHL1, RASSF2, LIF, H2BC13, HEATR9, AURKB, UBE2C, CYP1B1, KLF2, MXRA5, CYP1A1, TIMP1, MAFF, H2BC17, G6PD, CSRNP1, MCF2L2, RRM2, MYBL2, NR4A1

Column: 41598_2018_19627_MOESM3_ESM.xlsx-S7_THS_48hrs_pFDR_05_FC_1_5-Unnamed_1; 41598_2018_19627_MOESM3_ESM.xlsx-S7_THS_48hrs_pFDR_05_FC_1_5-Unnamed_2
Caption: Supplementary Tables S1 to S12 and S14 to S20
Genes (44): IL1RN, UPP1, PDZRN4, SPRR1B, ZMYND15, KRT13, CREG2, GMNC, DUSP5, CYP1B1, TREM2, FOSL1, ZBED2, TIMP1, GARIN4, SLC7A5, TIMP3, NR4A1, POU5F1, IGFBP6, KRT14, CYP26A1, PADI1, EDN2, CYP2C9, SACK1A, IL1B, ADM, KLF6, AREG, COL1A2, NDRG1, S100A9, FABP5, MAFF, ECM1, CYP1A1, CEACAM5, S100A12, ITGB7, LIF, LYPD3, EREG, IVL

Column: 41598_2018_19627_MOESM3_ESM.xlsx-S8_THS_AT_pFDR_05_FC_1_5-Unnamed_2
Caption: Supplementary Tables S1 to S12 and S14 to S20
Genes (55): DNAH17, S100A12, LMOD1, MMP7, SLC7A5, CXCL13, IL1A, LIF, TMEM26, IL6, GAL, IFNE, IL1B, NLRP10, KLK13, CYP1B1, GALR2, IGFBP6, NR4A1, MXRA5, DLK2, PHYHIP, TCP10L, TREM2, EREG, TIMP1, ITGA11, AREG, CREG2, TNFSF14, COL3A1, KLF2, OASL, MAFF, PADI1, CBS, COL1A2, CYP1A1, CSRNP1, ITGB7, SOCS3, ALPK2, ZBED2, FOSL1, PDZRN4, UCHL1, FGFBP2, CAPN6, RASSF2, CYP26A1, GARIN4, GMNC, CCDC85A, HEATR9, GPX2

Column: 41598_2018_19627_MOESM3_ESM.xlsx-S12_THP1_AT_pFDR_0_3-Unnamed_1
Caption: Supplementary Tables S1 to S12 and S14 to S20
Genes (49): MTX1, TRA2B, GNAS, HRAS, TLCD2, CLN3, ZC3HAV1L, JUND, TLNRD1, CBX4, ERRFI1, ODC1, PRKAB1, ALDH3A1, TUFT1, ADM, CCNL1, SLC5A3, DUSP4, CCDC190, CYP1B1, CCN2, MCF2L2, GADD45A, JUNB, CSRNP1, GAL, SLC4A4, MYC, PGPEP1, EDN2, GALNT12, SLC20A1, DUSP5, CBS, MAFF, F3, CYP26A1, DLK2, IER2, SIK1, CITED4, BHLHE40, SMIM8, IKZF3, LOC102724428, OTX2, JUN, ATP8B2

Column: 41598_2018_19627_MOESM3_ESM.xlsx-S12_THP1_AT_pFDR_0_3-Unnamed_2
Caption: Supplementary Tables S1 to S12 and S14 to S20
Genes (50): CCDC190, CBS, CSRNP1, OTX2, ERRFI1, CITED4, HRAS, BHLHE40, SIK1, JUN, CCNL1, CLN3, TRA2B, DUSP5, CYP26A1, MT-ND6, PRKAB1, ADM, GADD45A, CCN2, GAL, JUNB, EDN2, ALDH3A1, JUND, PGPEP1, SLC5A3, GALNT12, SMIM8, DUSP4, MCF2L2, MAFF, DLK2, TLNRD1, MYC, SLC4A4, TUFT1, F3, IKZF3, MTX1, LOC102724428, SLC20A1, ATP8B2, ODC1, IER2, CBX4, CYP1B1, TLCD2, GNAS, ZC3HAV1L

Column: 41598_2018_19627_MOESM3_ESM.xlsx-S20_qPCR-Unnamed_0
Caption: Supplementary Tables S1 to S12 and S14 to S20
Genes (20): CXCL13, PCDH18, ANPEP, SLC7A11, ITGB7, TALDO1, IL33R, LSAMP, SLC23A1, OLFML2B, IL1B, PAPLN, CYP1A1, CYP1B1, SLCO1A2, CRCT1, EEF1A2, SERPINA5, COL3A1, G6PD

Column: 41598_2018_19627_MOESM3_ESM.xlsx-S20_qPCR-Unnamed_4
Caption: Supplementary Tables S1 to S12 and S14 to S20
Genes (20): AURKB, HEATR9, LIF, AREG, RASSF2, OASL, PPP1R3C, NR4A1, HJURP, MYBL2, MEX3A, GPX2, COL3A1, CYP1B1, MCF2L2, CYP26A1, CYP1A1, FTL, UCHL1, MXRA5

Column: 41598_2018_19627_MOESM3_ESM.xlsx-S20_qPCR-Unnamed_8
Caption: Supplementary Tables S1 to S12 and S14 to S20
Genes (17): EDN2, MT-ND6, GAL, CLN3, IKZF3, MAFF, SLC5A3, MCF2L2, CBS, DLK2, ADM, CYP26A1, SLC4A4, OTX2, ZC3HAV1L, CYP1B1, DUSP5

Column: 41598_2018_19627_MOESM2_ESM.xls-1_Adipogenesis-ProbeID; 41598_2018_19627_MOESM2_ESM.xls-1_Adipogenesis-Symbol
Caption: 5 and the full dataset for the 131 genesets is provided in Supplementary Table **S13**  Supplementary Table S13
Genes (22): FGF2, PPARGC1A, LRP5, KLF4, DKK1, SLC2A4, ACACB, SFRP1, CDKN1A, IRS2, FGF1, WNT5B, EGR2, KLF2, FOXC2, PPARD, LMNA, BMP2, WNT3A, CCND1, CFD, E2F1

Column: 41598_2018_19627_MOESM2_ESM.xls-2_Allergy_and_Asthma-ProbeID; 41598_2018_19627_MOESM2_ESM.xls-2_Allergy_and_Asthma-Symbol
Caption: 5 and the full dataset for the 131 genesets is provided in Supplementary Table **S13**  Supplementary Table S13
Genes (19): IL17RB, IL33R, CCL2, CCL26, CHI3L1, IL12A, TNFSF4, ICOS, KIT, CCL17, CCL22, MUC5AC, TGFB1, POSTN, IL5RA, MMP9, CSF2, RORC, CCL5

Column: 41598_2018_19627_MOESM2_ESM.xls-3_Alzheimers_Disease-ProbeID; 41598_2018_19627_MOESM2_ESM.xls-3_Alzheimers_Disease-Symbol
Caption: 5 and the full dataset for the 131 genesets is provided in Supplementary Table **S13**  Supplementary Table S13
Genes (14): CDKL1, PLAU, APBB1, BDNF, IL1A, PRKCA, APBA1, GNG4, CLU, PLAT, MAP2, LRP8, CTSB, APOE

Column: 41598_2018_19627_MOESM2_ESM.xls-4_Amino_Acid_Metabolism_I-ProbeID; 41598_2018_19627_MOESM2_ESM.xls-4_Amino_Acid_Metabolism_I-Symbol
Caption: 5 and the full dataset for the 131 genesets is provided in Supplementary Table **S13**  Supplementary Table S13
Genes (18): NOS2, MAOB, IDO1, ODC1, CTH, CPS1, GLS, KYNU, KMO, GAMT, CBS, CYP1B1, AGMAT, ARG2, CKB, MAT1A, PRODH, AOX1

Column: 41598_2018_19627_MOESM2_ESM.xls-5_Amino_Acid_Metabolism_II-ProbeID; 41598_2018_19627_MOESM2_ESM.xls-5_Amino_Acid_Metabolism_II-Symbol
Caption: 5 and the full dataset for the 131 genesets is provided in Supplementary Table **S13**  Supplementary Table S13
Genes (16): ACAT2, CHDH, ASNS, ALDH5A1, BBOX1, GNMT, HNMT, GCAT, ALDH2, ALDH6A1, ALAS1, AASS, HGD, FAH, PRDX6, PSAT1

Column: 41598_2018_19627_MOESM2_ESM.xls-6_Angiogenesis-ProbeID; 41598_2018_19627_MOESM2_ESM.xls-6_Angiogenesis-Symbol
Caption: 5 and the full dataset for the 131 genesets is provided in Supplementary Table **S13**  Supplementary Table S13
Genes (32): NRP1, CXCL3, ANGPT1, CCL2, FGFR3, ANGPTL4, ITGAV, FGF1, FLT1, THBS1, FGF2, KDR, TNFAIP2, ID3, IL6, TGFB1, EREG, COL18A1, CXCL10, PLAU, SERPINF1, PGF, MMP2, ANPEP, IL1B, TGFA, TIMP1, NOTCH4, MMP9, MDK, TIMP3, IGF1

Column: 41598_2018_19627_MOESM2_ESM.xls-7_Angiogenic_Growth_Factors_and-ProbeID; 41598_2018_19627_MOESM2_ESM.xls-7_Angiogenic_Growth_Factors_and-Symbol
Caption: 5 and the full dataset for the 131 genesets is provided in Supplementary Table **S13**  Supplementary Table S13
Genes (35): SERPINE1, CSF3, IL6, CXCL14, CXCL13, PGF, EREG, TGFB1, FGFBP1, TIMP1, FGF2, TIMP3, COL18A1, CD59, MDK, CXCL3, ANGPT1, CCL2, THBS1, PDGFD, IL12A, FST, CXCL10, BMP2, CD55, ANG, AMOT, EDIL3, TGFA, FN1, SERPINF1, CXCL2, FGF1, TNNI2, PTN

Column: 41598_2018_19627_MOESM2_ESM.xls-8_Antibacterial_Response-ProbeID; 41598_2018_19627_MOESM2_ESM.xls-8_Antibacterial_Response-Symbol
Caption: 5 and the full dataset for the 131 genesets is provided in Supplementary Table **S13**  Supplementary Table S13
Genes (20): DMBT1, IL12A, SLPI, TLR4, LCN2, IRAK3, IRAK1, SLC11A1, CD14, IL1B, CARD9, CCL5, LYZ, CXCL2, BIRC3, LY96, IL6, MYD88, TICAM1, LTF

Column: 41598_2018_19627_MOESM2_ESM.xls-9_Antifungal_Response-ProbeID; 41598_2018_19627_MOESM2_ESM.xls-9_Antifungal_Response-Symbol
Caption: 5 and the full dataset for the 131 genesets is provided in Supplementary Table **S13**  Supplementary Table S13
Genes (26): MYD88, SFTPD, BCL10, PTGS2, CARD9, CCL20, IL1A, IL1B, CCL5, CD36, CXCL2, CSF3, SCARF1, SOCS3, IL6, IL12A, PTX3, F3, IL23A, TLR4, CD14, CLEC7A, CSF2, IRAK1, CXCL10, CCL2

Column: 41598_2018_19627_MOESM2_ESM.xls-10_Antiviral_Response-ProbeID; 41598_2018_19627_MOESM2_ESM.xls-10_Antiviral_Response-Symbol
Caption: 5 and the full dataset for the 131 genesets is provided in Supplementary Table **S13**  Supplementary Table S13
Genes (12): IL12A, IRAK1, ISG15, IL6, CXCL10, SPP1, TICAM1, MYD88, CTSB, CD86, IL1B, CCL5

Column: 41598_2018_19627_MOESM2_ESM.xls-11_Apoptosis_I-ProbeID; 41598_2018_19627_MOESM2_ESM.xls-11_Apoptosis_I-Symbol
Caption: 5 and the full dataset for the 131 genesets is provided in Supplementary Table **S13**  Supplementary Table S13
Genes (10): FAS, BAX, BCL2A1, TNFSF10, BCL10, BIRC3, GADD45A, HRK, TNFRSF10A, TNFRSF11B

Column: 41598_2018_19627_MOESM2_ESM.xls-12_Apoptosis_II-ProbeID
Caption: 5 and the full dataset for the 131 genesets is provided in Supplementary Table **S13**  Supplementary Table S13
Genes (55): GDNF, EDAR, SERPINB2, SOCS3, BCL2A1, TGFB1, BCL3, EDA, IL19, TRAF5, FAS, TIMP3, TNFSF14, NGFR, SFRP1, AIFM2, BAX, SFN, IL1A, DAPK2, RUNX3, SPP1, TNFRSF10A, CCL2, TNFSF10, CARD10, HRK, CD38, PRKCA, F2R, MAL, BIRC3, MYO18A, TNFSF15, IL31RA, MYBL2, EEF1A2, PRLR, IER3, HSPB1, BCL10, BIRC5, TNFAIP3, NFKB2, TNFRSF10D, APOE, AZU1, CARD11, CARD9, MYC, BDNF, NLRP12, CDKN1A, SOCS2, BBC3

Column: 41598_2018_19627_MOESM2_ESM.xls-12_Apoptosis_II-Symbol
Caption: 5 and the full dataset for the 131 genesets is provided in Supplementary Table **S13**  Supplementary Table S13
Genes (56): BCL3, MYC, NGFR, CDKN1A, IER3, BIRC3, FAS, SPP1, HRK, SFN, NLRP12, BAX, MAL, HSPB1, TNFAIP3, APOE, IL19, RUNX3, NFKB2, AZU1, BBC3, EDAR, TRAF5, BIRC5, IL1A, MYO18A, SOCS2, BCL2A1, BDNF, TIMP3, EDA, SFRP1, PRLR, EEF1A2, GDNF, CARD11, CARD10, MYBL2, BCL10, CD38, TNFSF14, TNFRSF10A, NOX5, SERPINB2, TNFSF10, TNFSF15, F2R, DAPK2, CCL2, PRKCA, TNFRSF10D, AIFM2, IL31RA, SOCS3, TGFB1, CARD9

Column: 41598_2018_19627_MOESM2_ESM.xls-13_Atherosclerosis-ProbeID; 41598_2018_19627_MOESM2_ESM.xls-13_Atherosclerosis-Symbol
Caption: 5 and the full dataset for the 131 genesets is provided in Supplementary Table **S13**  Supplementary Table S13
Genes (35): TNC, COL3A1, KLF2, MMP1, LAMA1, APOB, IL1A, CSF1, MMP3, CCN2, SERPINB2, PPARD, LIF, CCL2, CCL5, IL6, TGFB1, SPP1, FAS, LDLR, ICAM1, EGR1, CSF2, IL1R2, HBEGF, BCL2A1, TNFAIP3, FN1, BIRC3, ELN, FGF2, SERPINE1, APOE, BAX, KDR

Column: 41598_2018_19627_MOESM2_ESM.xls-14_Autophagy-ProbeID; 41598_2018_19627_MOESM2_ESM.xls-14_Autophagy-Symbol
Caption: 5 and the full dataset for the 131 genesets is provided in Supplementary Table **S13**  Supplementary Table S13
Genes (9): TGM2, TGFB1, SQSTM1, BAX, TNFSF10, CTSB, IGF1, FAS, CXCR4

Column: 41598_2018_19627_MOESM2_ESM.xls-15_Breast_Cancer-ProbeID; 41598_2018_19627_MOESM2_ESM.xls-15_Breast_Cancer-Symbol
Caption: 5 and the full dataset for the 131 genesets is provided in Supplementary Table **S13**  Supplementary Table S13
Genes (23): SFRP1, TGFB1, GLI1, MYC, KRT5, IGF1, MMP9, THBS1, ABCG2, PTGS2, CDH13, RARB, CCND1, MKI67, CCND2, CSF1, CDKN1A, IL6, PLAU, MMP2, TFF3, SERPINE1, SFN

Column: 41598_2018_19627_MOESM2_ESM.xls-16_cAMP_Ca2-ProbeID; 41598_2018_19627_MOESM2_ESM.xls-16_cAMP_Ca2-Symbol
Caption: 5 and the full dataset for the 131 genesets is provided in Supplementary Table **S13**  Supplementary Table S13
Genes (23): EGR2, PPP1R15A, POU2AF1, EGR1, FOSB, CNN1, TACR1, PCNA, BDNF, CCND1, S100A12, PLAT, THBS1, HK2, GEM, IL6, PENK, NR4A2, NCAM1, AREG, PTGS2, PCK2, ATF3

Column: 41598_2018_19627_MOESM2_ESM.xls-17_Cancer-ProbeID; 41598_2018_19627_MOESM2_ESM.xls-17_Cancer-Symbol
Caption: 5 and the full dataset for the 131 genesets is provided in Supplementary Table **S13**  Supplementary Table S13
Genes (23): ITGA4, MMP1, COL18A1, MCAM, E2F1, PLAU, MMP2, PIK3R1, TIMP1, BAX, MMP9, TIMP3, THBS1, MYC, S100A4, MDM2, PLAUR, TGFB1, ANGPT1, CDKN1A, SERPINE1, ITGAV, IGF1

Column: 41598_2018_19627_MOESM2_ESM.xls-18_Cancer_Drug_Resistance_and_M-ProbeID; 41598_2018_19627_MOESM2_ESM.xls-18_Cancer_Drug_Resistance_and_M-Symbol
Caption: 5 and the full dataset for the 131 genesets is provided in Supplementary Table **S13**  Supplementary Table S13
Genes (18): CYP2B6, CYP2C9, ABCG2, ABCC3, CYP1A1, SULT1E1, RELB, PPARD, CCND1, MYC, ABCC6, CDKN1A, RARB, NFKB2, FGF2, TOP2A, BAX, ABCC5

Column: 41598_2018_19627_MOESM2_ESM.xls-19_Cancer_Drug_Targets-ProbeID; 41598_2018_19627_MOESM2_ESM.xls-19_Cancer_Drug_Targets-Symbol
Caption: 5 and the full dataset for the 131 genesets is provided in Supplementary Table **S13**  Supplementary Table S13
Genes (17): PLK3, PTGS2, TOP2A, IGF1, PRKCB, PLK1, TXN, AURKB, TXNRD1, PLK4, CTSB, KDR, KIT, MDM2, FLT1, PRKCA, BIRC5

Column: 41598_2018_19627_MOESM2_ESM.xls-20_Cardiotoxicity-ProbeID; 41598_2018_19627_MOESM2_ESM.xls-20_Cardiotoxicity-Symbol
Caption: 5 and the full dataset for the 131 genesets is provided in Supplementary Table **S13**  Supplementary Table S13
Genes (26): PDK4, CH25H, VIM, MT1F, PLAU, POSTN, WIPI1, TUBB6, IGFBP5, COL3A1, TIMP1, CFD, CD14, TIAM1, SPP1, GJA1, TXNIP, VCAN, HSPA2, NEXN, EGR1, FOSL1, RND1, SERPINE1, IL6, TCF4

Column: 41598_2018_19627_MOESM2_ESM.xls-21_Cell_Cycle-ProbeID; 41598_2018_19627_MOESM2_ESM.xls-21_Cell_Cycle-Symbol
Caption: 5 and the full dataset for the 131 genesets is provided in Supplementary Table **S13**  Supplementary Table S13
Genes (16): GTSE1, CDKN1A, TFDP2, MAD2L1, CCND2, HERC5, DIRAS3, BAX, GADD45A, CCNB2, PCNA, CDC20, BIRC5, CCNB1, MKI67, CCND1

Column: 41598_2018_19627_MOESM2_ESM.xls-22_Cell_Death-ProbeID; 41598_2018_19627_MOESM2_ESM.xls-22_Cell_Death-Symbol
Caption: 5 and the full dataset for the 131 genesets is provided in Supplementary Table **S13**  Supplementary Table S13
Genes (14): CTSB, DEFB1, BIRC3, IGF1, BAX, GALNT5, S100A7A, BCL2A1, SQSTM1, TNFRSF11B, FAS, JPH3, GADD45A, TNFRSF10A

Column: 41598_2018_19627_MOESM2_ESM.xls-23_Cell_Lineage_Identification-ProbeID; 41598_2018_19627_MOESM2_ESM.xls-23_Cell_Lineage_Identification-Symbol
Caption: 5 and the full dataset for the 131 genesets is provided in Supplementary Table **S13**  Supplementary Table S13
Genes (10): SMTN, SFTPD, KRT14, GAD1, POU5F1, HES5, AQP1, CTSK, DPP4, MSLN

Column: 41598_2018_19627_MOESM2_ESM.xls-24_Cell_Motility-ProbeID; 41598_2018_19627_MOESM2_ESM.xls-24_Cell_Motility-Symbol
Caption: 5 and the full dataset for the 131 genesets is provided in Supplementary Table **S13**  Supplementary Table S13
Genes (15): MYL9, WIPF1, DPP4, CSF1, FGF2, MMP2, RHOC, TGFB1, IGF1, PRKCA, PLAUR, MYLK, ITGA4, MMP9, RAC2

Column: 41598_2018_19627_MOESM2_ESM.xls-25_Cell_Surface_Markers-ProbeID; 41598_2018_19627_MOESM2_ESM.xls-25_Cell_Surface_Markers-Symbol
Caption: 5 and the full dataset for the 131 genesets is provided in Supplementary Table **S13**  Supplementary Table S13
Genes (18): CD69, SELP, MYOCD, COL1A2, CD24, IL1R2, CD4, CD38, NT5E, CD63, KRT5, COL1A1, FAS, NCAM1, CD86, DPP4, S100A8, CSF1R

Column: 41598_2018_19627_MOESM2_ESM.xls-26_Cellular_Senescence-ProbeID; 41598_2018_19627_MOESM2_ESM.xls-26_Cellular_Senescence-Symbol
Caption: 5 and the full dataset for the 131 genesets is provided in Supplementary Table **S13**  Supplementary Table S13
Genes (27): COL1A1, SPARC, ALDH1A3, IGFBP3, CCNB1, CDKN1A, NOX4, TGFB1, COL3A1, CCND1, SERPINE1, PCNA, VIM, MDM2, MYC, THBS1, CDC25C, SERPINB2, IGF1, EGR1, CCNA2, E2F1, PLAU, GADD45A, IGFBP5, IGFBP7, FN1

Column: 41598_2018_19627_MOESM2_ESM.xls-27_Chemokines_and_Receptors-ProbeID; 41598_2018_19627_MOESM2_ESM.xls-27_Chemokines_and_Receptors-Symbol
Caption: 5 and the full dataset for the 131 genesets is provided in Supplementary Table **S13**  Supplementary Table S13
Genes (19): CX3CL1, CXCL10, CCL17, TLR4, CXCR4, BDNF, TNFSF14, CXCL3, CXCL13, IL1A, IL16, CCL5, CXCL2, CSF3, MMP7, CCRL2, MYD88, CCL2, MMP2

Column: 41598_2018_19627_MOESM2_ESM.xls-28_Common_Cytokines-ProbeID; 41598_2018_19627_MOESM2_ESM.xls-28_Common_Cytokines-Symbol
Caption: 5 and the full dataset for the 131 genesets is provided in Supplementary Table **S13**  Supplementary Table S13
Genes (20): TGFA, IL6, BMP6, TNFSF14, TNFSF12, IL17C, IL24, TNFSF4, TNFSF10, IL19, IL1B, IL11, TGFB1, TNFRSF11B, CSF2, IL16, IL20, IL12A, IL1A, BMP2

Column: 41598_2018_19627_MOESM2_ESM.xls-29_Cytoskeleton_Regulators-ProbeID; 41598_2018_19627_MOESM2_ESM.xls-29_Cytoskeleton_Regulators-Symbol
Caption: 5 and the full dataset for the 131 genesets is provided in Supplementary Table **S13**  Supplementary Table S13
Genes (13): MID1, AURKB, CDC42EP2, CCNB2, PHLDB2, TIAM1, FSCN2, STMN1, CIT, IQGAP2, ARHGAP6, MYLK, CALD1

Column: 41598_2018_19627_MOESM2_ESM.xls-30_Dendritic_and_Antigen_Presen-ProbeID
Caption: 5 and the full dataset for the 131 genesets is provided in Supplementary Table **S13**  Supplementary Table S13
Genes (17): CXCL10, CSF1R, ICAM1, IL12A, FAS, NFKB2, RELB, HLA-DQA2, CXCL2, MDK, CCL5, CDKN1A, CXCR4, CD4, CD86, CCL2, IL16

Column: 41598_2018_19627_MOESM2_ESM.xls-30_Dendritic_and_Antigen_Presen-Symbol
Caption: 5 and the full dataset for the 131 genesets is provided in Supplementary Table **S13**  Supplementary Table S13
Genes (17): CXCL2, ICAM1, NFKB2, RELB, CXCR4, HLA-DQA1, FAS, CSF1R, CD86, MDK, CDKN1A, IL16, IL12A, CCL5, CCL2, CXCL10, CD4

Column: 41598_2018_19627_MOESM2_ESM.xls-31_Diabetes-ProbeID; 41598_2018_19627_MOESM2_ESM.xls-31_Diabetes-Symbol
Caption: 5 and the full dataset for the 131 genesets is provided in Supplementary Table **S13**  Supplementary Table S13
Genes (15): G6PD, TRIB3, DUSP4, ME1, IL6, ICAM1, FOXC2, CEACAM1, CCL5, IGFBP5, IRS2, HMOX1, PIK3R1, SLC2A4, TGFB1

Column: 41598_2018_19627_MOESM2_ESM.xls-32_DNA_Damage_Signaling_Pathway-ProbeID; 41598_2018_19627_MOESM2_ESM.xls-32_DNA_Damage_Signaling_Pathway-Symbol
Caption: 5 and the full dataset for the 131 genesets is provided in Supplementary Table **S13**  Supplementary Table S13
Genes (6): PPP1R15A, GTSE1, MAPK12, GADD45G, PCNA, GADD45A

Column: 41598_2018_19627_MOESM2_ESM.xls-34_Drug_Metabolism-ProbeID; 41598_2018_19627_MOESM2_ESM.xls-34_Drug_Metabolism-Symbol
Caption: 5 and the full dataset for the 131 genesets is provided in Supplementary Table **S13**  Supplementary Table S13
Genes (50): ALOX15, MT2A, BLVRB, GSTM2, CYP2B6, APOE, IGFBP6, IL6, MT3, BAX, CDKN1A, GADD45A, GPX2, MDM2, GDF15, HMOX1, HSPB1, HSD17B1, GPX3, IL1A, ADH4, CCND1, CYP2F1, HK2, TNFSF10, ADH1C, PCNA, GGT1, FMO5, SERPINE1, ALDH1A1, CYP1A1, IL1B, FMO1, GAD1, CSF2, ADH6, HSPA2, HSPA6, NQO1, CYP2C9, GSR, CXCL10, GSTA4, PON3, EPHX2, E2F1, PRDX1, MGST1, EGR1

Column: 41598_2018_19627_MOESM2_ESM.xls-35_Drug_Metabolism_Phase_I_Enzy-ProbeID; 41598_2018_19627_MOESM2_ESM.xls-35_Drug_Metabolism_Phase_I_Enzy-Symbol
Caption: 5 and the full dataset for the 131 genesets is provided in Supplementary Table **S13**  Supplementary Table S13
Genes (35): AADAC, CYP2A6, CYP2B6, ADH1C, XDH, CYP4F11, CYP2W1, ALDH3A1, FMO1, ALDH6A1, ADH7, CYP1A1, ALDH1A3, CYP2A7, PTGS2, CYP2A13, CYP24A1, CYP4B1, CYP4F3, CYP1B1, ADH4, ADH1B, MAOB, CYP2F1, ALDH7A1, CYP27B1, UCHL1, ALDH1A1, FMO5, ADH6, CYP26A1, CYP4A22, ALDH2, CYP2C9, ALDH5A1
